Paper: PMC8591446
Source: Rummagene, which extracts columns of genes from supplementary tables. Genes are given as human symbols even where the study used another organism, and not in the table's order.

Column: fmicb-12-759378.nxml--Primer_name
Caption: s at 95°C, and 60 s at 60°C. The primers used are listed in **Table 2**  List of primers used for real-time PCR analysis in this studyIL-8CDH1OCLNZO-1NQO1GAPDH
Genes (5): NQO1, GAPDH, TJP1, OCLN, CDH1
